Source: Rummagene, which extracts columns of genes from supplementary tables. Genes are given as human symbols even where the study used another organism, and not in the table's order.

Genes (7): IL18, IL6, IL17A, IL3, IL13, IL10, IL4
Column: ijms-25-10931.nxml-Table_1-Unnamed_0

Paper: PMC11506881
